Paper: PMC3821636
Source: Rummagene, which extracts columns of genes from supplementary tables. Genes are given as human symbols even where the study used another organism, and not in the table's order.

Column: ijms-14-20658.pdf-2-Protein
Genes (11): ADAMTS1 ADAMTS4 ADAMTS5 COMP MMP1 MMP13 MMP16 MMP3 TIMP1 TIMP3 TIMP4
